Source: Rummagene, which extracts columns of genes from supplementary tables. Genes are given as human symbols even where the study used another organism, and not in the table's order.

Genes (7): FN1, ITGAV, ITGB1, ITGB5, ITGB6, ITGB8, SPP1
Column: REP-18-0520.nxml--Gene
Caption: ITGB1 expression and percentage of males in the litter was observed (P ≤ 0.01; **Table 1**)  Significant correlations between integrin mRNA expression and litter characteristicsITGB1ITGAVITGB5ITGB6ITGB8FNSPP1

Paper: PMC6391912
